Paper: PMC6802215 (part 2 of 2)
Source: Rummagene, which extracts columns of genes from supplementary tables. Genes are given as human symbols even where the study used another organism, and not in the table's order.

Column: 41467_2019_12721_MOESM8_ESM.xlsx-Sheet1-Unnamed_21
Caption: were recent and therefore not present in the original EMERGE heart prediction (Supplementary Table **4**)  Supplementary Data 4
Genes (9): CTCF, GATA1, GATA3, MEIS1, TBX1, TBX15, TBX4, TBX5, TCF4

Column: 41467_2019_12721_MOESM8_ESM.xlsx-Sheet1-Unnamed_22
Caption: were recent and therefore not present in the original EMERGE heart prediction (Supplementary Table **4**)  Supplementary Data 4
Genes (54): ADAM15, ADAR, ADRM1, CAND2, CAV1, CHCHD1, CHD3, CHMP3, CS, DAPK2, EFNA1, EIF4A1, EIF5A, ETF1, FAM53C, GABARAP, GPS2, HAGH, IQSEC1, KCNN3, KDM3B, MKRN2, MRPS34, MYH6, MYH7, NACA, OSBPL9, PABPN1, PBXIP1, PCBP1, PDGFA, POFUT4, PPP3CB, RAB1A, RAF1, REEP1, RPL32, RPS21, SEC24C, SENP3, SH3PXD2A, SHC1, SLC22A17, SNRNP27, SPATS2L, STAT2, SYNE2, SYNPO2L, TRAPPC1, UBAP2L, UBE2Q1, USP3, ZBTB4, ZHX1

Column: 41467_2019_12721_MOESM8_ESM.xlsx-Motif_info-Unnamed_11
Caption: were recent and therefore not present in the original EMERGE heart prediction (Supplementary Table **4**)  Supplementary Data 4
Genes (5): TBX1, TBX15, TBX3, TBX4, TBX5

Column: 41467_2019_12721_MOESM14_ESM.xlsx-PCHi-C-Unnamed_11
Caption: Supplementary Data 10
Genes (587): AAK1, ABCA3, ABCF2, ABHD10, ACAA1, ACAP1, ACKR5, ACP6, ACTL6A, ACVR2B, ADAM15, ADAR, ADORA1, ADRM1, AKAP5, AKIRIN2, ALOX15B, ANXA13, ANXA4, ANXA7, AOPEP, AOX1, AP1G2, APOF, AQP10, ARHGAP10, ARHGAP44, ARHGAP5, ARMH3, ASB10, ASGR2, ASIC3, ASPRV1, ATAD2, ATG9B, ATP1B2, ATP5F1B, ATP5MK, ATP6V0A2, ATP6V0C, ATP6V0E1, ATP6V1F, ATP8B2, ATXN1, AVPR1B, BAZ2A, BCAP29, BCL2L13, BCL2L2-PABPN1, BCL6B, BCL9, BDH2, BEST3, BID, BMP1, BNIP1, BORCS7, BRICD5, BTG2, BTRC, C10orf95, C18orf32, C2orf42, C3orf52, C6orf163, CABLES2, CALHM1, CALHM2, CALHM3, CALU, CAMK2D, CAMK2G, CAND2, CASKIN1, CASZ1, CAV1, CAV2, CBLL1, CCDC136, CCNF, CCT2, CD276, CD68, CD8A, CDC25C, CDC27, CDK18, CDK2AP1, CDK5, CDKN2C, CEMIP, CEMP1, CEP44, CEP68, CEP85L, CFAP43, CFAP58, CFAP70, CGA, CHCHD1, CHD3, CHI3L1, CHIT1, CHMP3, CHN1, CHRAC1, CHRNB1, CHRNB2, CIAO2A, CLDN7, CLEC10A, CLK2, CMTM5, CNNM2, CNOT2, CNPY2, COL17A1, COQ10A, CPSF6, CREBRF, CRHR1, CRTC2, CS, CTDSPL, CUEDC2, CX3CR1, CYB5D1, CYP17A1, DAPK2, DCBLD1, DCST2, DDX55, DEMA1, DENND3, DHX38, DLD, DLEC1, DLG4, DMRTA2, DMTN, DNAH10, DNAH2, DNAJC9, DNASE1L2, DPM3, DUS4L, DVL2, EFNA1, EFNA3, EFNA4, EFNB3, EFS, EGR1, EGR2, EIF4A1, EIF5A, ELK4, ELOVL3, ELOVL6, ELP5, EME2, ENTREP3, EPS15, ERCC6L2, ESR2, ETF1, ETV1, ETV7, EXOG, EYA4, F5, FAF1, FAM13B, FAM149B1, FAM161A, FAM53C, FAM91A1, FBP1, FBP2, FBXL15, FBXL22, FBXO32, FBXO8, FBXW4, FDPS, FER1L6, FGD2, FGF11, FGF17, FGF8, FGF9, FHIP2B, FKBP7, FLAD1, FLNC, FMOD, FRS2, FXR2, GABARAP, GAREM2, GARIN1A, GARIN1B, GATA5, GBA1, GBF1, GFER, GFPT1, GFRA3, GIMAP8, GJA1, GJA5, GJA8, GLI1, GLS2, GMCL1, GOPC, GORAB, GOSR2, GPR146, GPR155, GPS2, GTF2H3, HAGH, HAND2, HAX1, HBP1, HCN4, HILPDA, HIRA, HNRNPA0, HOMEZ, HPS6, HR, HS3ST6, HSPA2, IGF1R, IGFALS, IL25, IL6R, IMMT, IMPDH1, IQSEC1, IRF2BPL, IRF5, ITGB3, ITPRIP, JMJD1C, KANSL1, KATNA1, KAZALD1, KCNH2, KCNIP2, KCNJ16, KCNMB4, KCNN3, KCP, KCTD11, KDM3A, KDM3B, KDM5B, KDM6B, KIF13A, KIF1B, KIF20A, KIFAP3, KLHL3, KLHL38, KPNB1, KTI12, LAMB4, LBX1, LDB1, LENEP, LGI3, LRP1, LRRC10, LYZ, LZTS2, MANBA, MAPT, MCUB, MET, MFN1, MICAL3, MICU2, MKRN2, MLST8, MOXD1, MPDU1, MRGBP, MRPL35, MRPL40, MRPS16, MRPS34, MSRB1, MTSS1, MTUS1, MTX1, MUC1, MXD1, MYBPH, MYD88, MYH6, MYH7, MYOG, MYOT, MYOZ1, NAA38, NAB2, NACA, NAT2, NAV2, NCBP2, NCOR2, NDST2, NDUFB10, NEMP1, NEURL1, NEURL1B, NEURL4, NFKB1, NFKB2, NFU1, NGDN, NHERF2, NHLRC1, NKX2-5, NLGN2, NME3, NME5, NOLC1, NOS3, NOXO1, NPM2, NPM3, NPTN, NPW, NRDC, NT5C2, NTAQ1, NTHL1, NTMT2, NTN3, NUDT18, NXPH4, OGA, OGFR, OPN1SW, OPTC, OSBPL2, OSBPL9, OXSR1, PABPN1, PACSIN1, PBXIP1, PCBP1, PCYOX1, PDE11A, PDGFA, PDGFRL, PDPK1, PEX26, PGP, PHF23, PHLDA1, PHLDB2, PI16, PIGX, PIK3CA, PIK3CG, PITX2, PITX3, PJVK, PKD2L2, PKLR, PKP2, PLAU, PLCD1, PLCXD2, PLEKHA3, PLEKHG3, PLSCR3, PMFBP1, PMVK, POFUT4, POLL, PPFIA4, PPIL1, PPIL4, PPP1R3E, PPP2R3C, PPP2R5E, PPP3CB, PPRC1, PRELP, PRIM1, PRKAB2, PRKRA, PRMT9, PRODH, PRRX1, PSD, PTCD3, PTCH1, PTGES3, PTK2, PXT1, PYGO2, RAB1A, RAB26, RAB3IP, RAB44, RAB5B, RAF1, RARRES2, RBBP8NL, RBM19, RBM45, REC114, REEP1, REEP2, REEP3, REEP4, RFLNA, RFX6, RNF103, RNF11, RNF151, RPL17, RPL17-C18orf32, RPL26L1, RPL32, RPL3L, RPRML, RPS12, RPS2, RPS21, RSPH4A, RUSC1, SACK1A, SANBR, SAP30, SATB2, SCN10A, SCN11A, SCN5A, SCYL3, SDR9C7, SEC24C, SEMA4G, SENP3, SENP5, SFR1, SFTPB, SFTPC, SGO2, SH3PXD2A, SHBG, SHC1, SLC16A11, SLC16A13, SLC22A13, SLC22A14, SLC22A15, SLC22A17, SLC26A4, SLC26A9, SLC2A12, SLC2A4, SLC35A1, SLC35F1, SLC45A3, SLC45A4, SLC4A2, SLC50A1, SLC60A1, SLC68A1, SLC7A8, SLC9B1, SLK, SMO, SNRNP27, SNX1, SNX22, SOX15, SPATS2L, SPEM1, SPEM2, SPPL2C, SRP54, SRSF3, ST7, STAT2, STAT6, STC2, STH, STK38, STN1, SUFU, SYNCRIP, SYNE2, SYNGR3, SYNPO2L, TAC3, TAF5, TAGLN3, TBC1D24, TBC1D31, TBL3, TBX5, TCF21, TCFL5, TCTN2, TDRD10, TEDC2, TES, THBS3, THTPA, TIA1, TMED2, TMEM102, TMEM256, TMEM40, TMEM88, TMEM95, TMUB1, TNFSF12-TNFSF13, TNFSF13, TNK1, TNPO3, TP53AIP1, TPM3, TRAF7, TRAPPC1, TRAPPC9, TRIM36, TRIM46, TRIM8, TSC2, TSEN2, TSPAN33, TTC39A, TUBA8, TXNL4B, TYW5, UBAP2L, UBE2D3, UBE2Q1, UBQLN4, USP18, USP3, USP34, UST, VANGL1, VCL, VILL, WBP1L, WDR48, WDR89, WNT3, WNT8A, WNT9B, WRAP53, XPO1, XPO7, XYLB, YARS2, YBX2, YEATS4, ZBTB25, ZBTB39, ZBTB4, ZBTB7B, ZC3H12D, ZFHX3, ZHX1, ZHX2, ZMAT3, ZNF18, ZNF292, ZNF503, ZNF518B, ZNF598, ZNF639, ZNF664, ZNF775, ZSWIM8

Column: 41467_2019_12721_MOESM7_ESM.xlsx-Sheet1-Unnamed_20
Caption: regions, a total of 1206 ATAC-seq peaks were called, representing potential REs (Supplementary Data **3**)  Supplementary Data 3
Genes (154): ABCF2, ABHD10, ACP6, ACTL6A, ADAM15, ADAR, ADRM1, AKIRIN2, ANXA4, ANXA7, ARHGAP10, ARHGAP5, ATP5F1B, ATP5MK, ATP6V0E1, ATP6V1F, BCAP29, BTG2, C18orf32, CALU, CAMK2D, CAND2, CAV1, CAV2, CBLL1, CCT2, CD276, CDK2AP1, CEP68, CHCHD1, CHD3, CHMP3, CMTM5, CNOT2, CNPY2, CREBRF, CS, CYB5D1, DAPK2, DEMA1, DLD, EFNA1, EGR1, EIF4A1, EIF5A, EPS15, ETF1, FAM13B, FAM149B1, FAM53C, FBXO32, FLNC, FMOD, FRS2, FXR2, GABARAP, GBF1, GFPT1, GJA1, GMCL1, GPS2, HAGH, HCN4, HNRNPA0, IMMT, IQSEC1, IRF2BPL, JMJD1C, KANSL1, KCNH2, KCNIP2, KCNN3, KDM3A, KDM3B, KIFAP3, KLHL3, LDB1, LRP1, LRRC10, LYZ, MANBA, MFN1, MKRN2, MRPL35, MRPS34, MTSS1, MYH6, MYH7, MYOT, NACA, NCBP2, NKX2-5, NOLC1, NPTN, OGA, OSBPL9, PABPN1, PBXIP1, PCBP1, PDGFA, PHLDB2, PIK3CA, PKP2, POFUT4, PPIL1, PPP2R3C, PPP3CB, PRKAB2, PRKRA, PRRX1, PTCD3, RAB1A, RAB3IP, RAB5B, RAF1, REEP1, REEP3, RNF103, RPL32, RPS21, SCN5A, SEC24C, SENP3, SH3PXD2A, SHC1, SLC22A17, SLK, SNRNP27, SPATS2L, SRP54, SRSF3, STAT2, STAT6, STK38, SYNCRIP, SYNE2, SYNPO2L, TBX5, TMEM88, TRAPPC1, TRIM8, TSC2, UBAP2L, UBE2D3, UBE2Q1, USP3, USP34, VCL, WNT8A, ZBTB25, ZBTB4, ZHX1, ZNF639, ZNF664
